Paper: PMC9010519
Gene lists read by software from the paper's tables and supplementary files (Rummagene). Names were converted to human gene symbols, whatever the organism studied; row order is not kept.

Column: mmc2.xlsx-HF_group1-VS-group2_GeneDiffExp-Symbol
Caption: DEG, 528 upregulated and 764 downregulated; miR-5692c, 1,384 DEG, 579 upregulated and 805 downregulated; **Tables S4**  Table S4. List of differentially expressed genes between control and miR-425-5p treated cells
Genes (1282): MAZ PMVK ARIH1 MYCBP2 RPS21 SIGLEC6 MX1 FSCN1 MT1G IFIT5 PSENEN LFNG CYBRD1 MTFR1L RCOR1 ST3GAL1 CD200 PALM RAB34 HOXD8 HLX ADORA2A IL18BP GGT5 AIF1L NID2 PLEKHA4 CASKIN1 PDRG1 SCNM1 PRND STARD4 DDX60L MMP15 ABCA3 BATF2 AP3M1 TVP23C-CDRT4 ZNF346 DMAC1 ADAMTS9 MEX3D CTSF ETHE1 FXYD5 SNURF CDC42EP2 EDN1 SULF2 TAP1 STK25 CLDN5 MASTL AP3S2 PPT2 BLCAP SEMA3F PLA1A MX2 TAX1BP3 RGS20 CLDN15 SOX4 MAPK12 TMEFF1 VAMP7 PCLAF LAPTM4B EAF1 RHNO1 LPP ANPEP RRAGB LRATD2 NSUN2 AKAP7 CALCOCO2 SPAG16 TSPAN13 JAK2 RASA2 CGAS PDGFA MDH2 HMGA1 GCHFR COL1A2 AK5 GPRC5A IL15RA NCDN TRAPPC2 ABLIM1 TIMM22 ADIRF HES4 DEPP1 HSPG2 CCN1 SLC24A5 DENND2B HLA-G DPYSL3 N4BP3 IFI27 BCL3 TINAGL1 ADGRA3 RHBDF2 AP4M1 FAM168B RTF2 DPP4 NMI CX3CL1 TTC39A RCBTB2 SLC7A11 GSTM2 KPNA6 CYC1 IL33R CSF3 PALS1 EIF3H LGALS9 RASSF4 GPIHBP1 NOS3 SLC35F2 TRIM14 SLC33A2 PARP14 TRNP1 CPNE5 NDRG1 KLHL8 HSPA13 PCBD1 ULK1 INHBB DOLK CAP2 PML EEF1G ATP6V1F CD164 CAMLG IFIH1 ERAP2 PLAT CSNK2A3 SALL2 OGFR DCAF12L1 CCL5 CLEC10A NICOL1 KLHL3 PDZD2 CORO7 TNFRSF10D PSKH1 SLC27A1 CEP112 OAF ZNF71 TRAF4 WTIP LYST CEP290 ETNK2 CRACR2B EEF2 PDCD1LG2 STC2 VPS26B OASL SCLT1 MPST FABP5 USP15 MOSPD3 TAP2 KIF19 APOL2 SNCAIP PTGS2 PALD1 WDR18 WDR6 IFIT1 IFITM3 RBMS3 RNF144A GSTM1 CETP TMCC3 SULF1 HELLS SUMF1 MBOAT7 MLLT11 TCF3 PARP12 PPIP5K2 CFL2 CIMAP1B NHLRC3 KLF2 IRF1 IRF6 IFNB1 PCDH7 ADI1 UNC119B TCEA3 PLPPR2 PGF DHX58 MTMR10 GIMAP2 MAGED4 DPCD NHERF2 FAM89B RTL8C CTNNBIP1 MAPK8 FAAP100 TMEM42 PTGIS ECH1 BBS1 PTGR2 WARS1 EIF3L SMAGP INTS9 KLHL23 BEX4 HSPB8 ZNF219 PREX1 TRIM25 TDRD7 RGS3 MAB21L3 SLC66A2 SYT11 GALNT11 MAGED2 SERPING1 BST2 VKORC1 HBEGF CCDC73 RIGI STMN1 RNF114 LY75-CD302 CASKIN2 STAT1 IFI30 MOAP1 TRIM13 DAD1 COMMD4 PPOX PYCR1 RAPGEF4 SERP1 FZD6 SCAMP1 TRO RPS2 DNAI4 C19orf33 IDH2 NISCH IRAK2 C5orf15 DRAP1 EFR3A BIRC5 GUCY1B1 ANGPT2 IL1R1 TMEM204 SLC25A1 NUDT16L1 SOX18 MXD4 CLEC3B SPINT2 MYH10 ACOX3 MGP MMP11 TMEM160 GBP2 PPM1K MFSD1 PRKAR1B DLL4 EXD3 PTK7 ICAM1 RNF41 XAF1 C1orf198 TACSTD2 RAB11FIP2 ATP5MC2 GRAMD2B ISG20 TLE2 FAM167B LARP7 CAMK2G MFAP2 PACSIN3 ROPN1L NT5DC2 TMTC1 HSH2D RFLNB TRIM38 CDCA4 TM9SF3 IPO5 RRAGA PARP10 AP2A2 DCTN5 TK2 OPN3 NRCAM RENBP IDO1 CCL14 SLCO2A1 SEMA6C ALKBH7 ADH5 MICB ILF2 RNF130 AGPAT1 WASF3 BIRC3 ZNF771 CD9 TBC1D2 DENND6A MCL1 RGPD8 GAB1 GPR146 AQP1 SRI HMOX1 CENPV GNA14 CFI WDR54 EMILIN1 ZNF395 CXCL2 CNKSR3 RPLP1 CPOX ENO2 MYPOP RHOD CYB561 RTP4 CFAP161 NFYA EIF4EBP1 NDUFB2 IRF7 FOSL1 REEP2 CFB C11orf96 NOCT IFI16 BLZF1 PATL1 CLIC2 NDUFA11 PDIA5 TNRC6A TPI1 ZNF286A UBALD2 RNF149 SNRNP25 NEK9 DENND11 RAB33B TMEM35A KCTD2 EXT2 B2M OSGIN1 NUDT8 FAAP20 MAP2K2 ITGB4 EPSTI1 RPS16 ARHGAP18 SV2A MRI1 CYYR1 CIRSR SSB GSDME RBM38 CERK LXN SMIM13 OLFML3 RNF121 BOK GNA12 SELENOW CXCL11 SYTL3 NAXE SLK TRPT1 PREX2 GTPBP1 TBCD RAB31 OPHN1 GBP1 CYB561A3 OBSL1 SLC12A9 SPIN4 SLC26A11 PRKACB ADAMTS1 LRRC20 FUNDC2 CARD16 COL12A1 TMEM65 ZNF48 UBL7 EPOR SLC16A3 API5 H1-2 FAM174B LAP3 OCRL NPM3 VOPP1 MRC2 FLRT2 NSF CAV1 MAGED4B KIAA1549L INPP4A NPC1 ZC3HAV1L TFRC CHMP5 RGS2 HS6ST1 TFEC STC1 CTXN1 SOWAHC HSPA12B RNF213 MAP3K2 GDPD5 CYTL1 ACP5 HS1BP3 NIBAN1 NICN1 DTYMK ARSB CCDC69 ANXA2 TMEM87B DENR YPEL1 SCAMP5 RPS5 CPSF1 DYNC1LI2 NR2F1 FAM24B CPXM1 AKR7A2 OAZ2 CD79B DDHD2 PINK1 PITHD1 IQCE SNX17 H2AC19 KMO TLK2 RASA4B CHST11 NF1 CDH24 NPIPA5 LPCAT2 EPS15 TRIB1 IL7R SLFN5 CTSL MT1A TRIM21 SLC25A11 TSPAN18 ALDH6A1 SPRING1 ZNRF2 TSN HLA-F RNF19B TAF9B TNPO3 ERAP1 NT5E TNFSF10 MAGEH1 AGPAT5 SAT1 CXCR4 HOXB6 DCBLD2 CALML4 ITPR3 DACH1 SLC25A3 CAPRIN2 STAT2 EHD3 LRP11 RAC3 KLRG1 NDUFS7 KPNA3 CMPK2 CNNM3 CHST15 C1S TEKTIP1 RBP1 IGFBP6 HADH ANGPTL4 GSDMC IFI35 CBX5 MRPS6 RPL10 ENDOD1 CCND3 PI16 TENT5A SELENOT BTC SLC30A3 ACTG1 CADM3 DSP MGMT DUT RAPGEF5 CD99L2 DCXR NEXN MDFI RGS5 NR2F2 ARL4C BACE2 MZT1 DNAJC1 VEGFC NCBP2 DGCR2 DSE SCARA3 SIVA1 GPBP1 SELL FRMD8 GPR180 CDIPT GIMAP5 CHST1 H2AC18 ANKFY1 RBMS2 PCDH17 CBR1 ELOB CTSS HPSE PRICKLE4 GTPBP6 EFNA4 ASH2L PPP1R15A MARF1 ARID5A SPOPL COX8A IFITM1 ASS1 ARMCX1 HELZ2 TNIP1 FLT3LG SDF2L1 CYRIB RIN2 EIF4B DBNDD1 MAPK6 PPP1R18 MTMR11 RBM43 ZBTB7A CRYL1 LY6E MAN1C1 COPRS SLC25A28 ATP1B3 ARL17A CXCL1 UBXN8 XRN1 HACD2 TRIM5 LNX2 IFIT3 ROMO1 EIF2AK2 KLHDC3 NUDCD3 TMEM256 SPMIP4 NMD3 ITPK1 JADE2 ZMYM3 CENPQ FGGY TUBA1A HRCT1 KIT AQP5 RAB30 PLAC8 SOCS3 USP18 ZMAT3 RESF1 PPP3CA CXCL16 COL8A2 ATP13A2 ANKIB1 TGIF2-RAB5IF EPN2 SLC5A6 CHMP1A TBCEL GPR161 H6PD FSD1 DCHS1 PPM1F CXCL10 C4orf33 ARL5B DCTN2 BTN3A1 RIOK3 BTN3A2 ACSL5 TRIM28 LEPR PARP9 POLR2J2 TBC1D16 PHF11 BRIP1 SOD2 A2M APOBEC3F BCHE TMEM140 NUDT4 CCN2 CDC42SE2 ADAMTS4 MED16 WDR77 NRAS BMP4 SERF1B UNG DPY19L3 LRRC47 CSGALNACT1 GBP4 PSMD5 SRGN VCAM1 USP22 TMEM109 MRTFB ERLIN2 EGR1 PURB BAG1 NRG1 HSPA2 DAPK3 NUBP2 ABCG2 SLC25A4 SLC35A5 OAS3 RPS10 FXYD6 FAM110A ZNFX1 SMIM10 MOV10 PRR5L MIF PLLP PI4K2B DCTN4 SEC24C CENPT C6orf89 LTA4H GCH1 RBM24 PPFIBP2 DDX60 AGFG2 TNFSF13B GHITM PIDD1 PPP2R1A CHRNA1 ETV7 FAM107A TMEM14A TLR3 TMEM150A APOL3 PLAUR TAGLN SP110 AACS ACKR1 APOL6 TSPAN15 ADISSP LAMA5 TRMT6 LENG9 ENO1 TREX1 C17orf58 CBL NREP NDST1 DUSP23 METTL16 CD55 CBX6 TSPYL5 MYCN ETV1 TPK1 WDR83OS AHCY TNFRSF6B BLTP2 ETFA TMEM132A RASSF2 THBS1 C1orf54 GJA5 JUP REPIN1 SQOR ANGPTL1 APLN RNF215 SEMA4B MPZL1 LIMCH1 B4GALT4 MMP16 WNT9A VAT1 PHLDA2 ST8SIA6 AGA DBR1 GPAT3 NTN4 TAF6L SLC41A3 DNASE1L1 MMP28 PARD3B GJA4 IGF2BP3 TMEM171 FOXJ3 PSMB9 PIMREG NDUFA7 IFI44 FAM171A2 STRIP2 APOBEC3D MDK DECR2 TAOK3 ZNF454 FDXR AGL CFH SLC22A23 CEBPD LIMS2 OSBP2 CDIP1 TTC3 APOE LETM2 RNF152 LRRC2 SAMD9L NPIPA1 SRSF2 RTL8B CC2D2B PNPT1 ACE C4orf46 PAFAH1B3 TRIM56 TMEM123 FAM78A ATP6V0E2 SULT1C4 CMTR1 HYAL1 PEG10 SLC7A7 PPAT ATP5MC1 HLA-C ECHDC3 SAMHD1 CD34 HERC5 ZRSR2 RICTOR ANKUB1 ATXN7L1 DHRS1 PLPP3 H1-0 KCTD12 FILIP1 ARPC1A ADGRE5 CARD11 SAMD1 B4GALT2 TST NDUFAF3 TMEM258 CDK2AP1 CFAP20 RNF26 APOBEC3G TMEM62 NFE2L3 ZC3HAV1 NAPA RAB1B HMGB3 MRAP2 SECTM1 LTBP2 C1R RNF145 CHST3 EVI2B GRB10 RPS7 AZI2 RPS29 SEMA3G BRCA2 RNF11 SLC25A29 LGMN APOL4 GOLM1 ARMC6 CADM4 HIP1R E2F1 PIK3CG GASK1B PGM1 IL33 HLA-B OAS1 CPT1C HIRA ABHD8 MBOAT2 LRRC4 LGALS8 HMGCS1 SLC25A5 RHOU ZDHHC20 CREBRF RACK1 SNCG SMARCA1 PARP4 GDF3 CXCL6 PXMP2 BCL9L SERPINB1 CCRL2 DNAAF5 SULT1B1 FHL2 LSS ARVCF GPX1 MMD DYNLT1 ABCB9 NOX4 DDT UGDH ID3 SLC25A20 SLC15A3 AXL IL11RA NFYB ANXA3 ATP5MC3 COX11 BHLHE40 FBXO6 ASB9 LRAT SLC39A10 ZNF438 GAMT RARB NT5C3A EDC3 TMEM134 RGCC PMAIP1 TAPBPL TNFAIP3 TARBP2 AHNAK2 LYPLA2 CD47 SLC2A3 CSAG1 MICOS10 ACO1 AFAP1L2 LRRC17 NAMPT RCHY1 HOXD1 PLAAT4 ZNF92 LAMP3 FMR1 PEBP1 HSD17B14 CD68 RPL15 THEMIS2 SP100 PTPN1 PRMT1 PLPP4 MPHOSPH6 RNF208 FABP4 IFIT2 TMEM106A HLA-E MPZL3 BATF3 MYEF2 MEGF8 MAP2K6 PCGF2 BTN3A3 CASP1 H2BC5 SF3B5 PLEC SEMA3A UBE2L6 ZDHHC24 SMO MYRIP ADAR IL4I1 HSPB1 SRM TLDC2 DLL1 KCTD10 WRNIP1 LYAR CORO2B RPL3 MYD88 RPS3A AJUBA DDAH2 BCL2L11 RPGR TMEM106C SLC16A4 ALPK1 TMEM18 MRPS24 CIB1 MATN2 TLNRD1 TRAF7 ELF1 ITM2C EVA1C NUDT14 RSAD2 RABAC1 OAZ3 HLA-A VASH1 GMPPA KLHL4 CA4 UROD PDGFRL ACSL4 THBD OSGEP SMCHD1 NCEH1 PEX5 SULT1A1 RPL10A ABCA1 RPLP0 F2RL1 GBP7 NDUFAF8 SAMD9 PRDX2 ADGRA2 HOXA4 TUBB3 GINS1 TRIM22 CAT MEX3A TLCD3A UNC5B ZBED3 ALDH4A1 TMEM185B GPAA1 SNRPN TUBGCP5 IMP4 TPM4 TNFRSF1A FLT1 NOSTRIN SEZ6L2 SULT1A4 GABARAP KCNC4 HOXA1 FAM53C NLRC5 SLC75A1 PTGFRN RHBDD2 SLCO4A1 CEMIP2 MRPS18A UNC93B1 PMEPA1 TELO2 OTUD4 TYMP PPP2CB ZNF107 SULT1E1 ANKRD46 RAB40B GTPBP2 PATZ1 SLC20A2 CFLAR KLF4 AFMID FAM13A MLKL GSTA4 NCS1 NEK7 TRANK1 USP31 GCAT SMDT1 B3GALT6 EMD TMED5 PHACTR4 CMTM3 TTL PGPEP1 EOGT CRLS1 TMEM98 SHFL PMP22 STARD7 FOXN3 OAS2 MYO1B PPP2R3A IL6 GATA6 N4BP1 GAA S100A6 PCDH10 TERF1 MTRF1L SERF1A SLC16A1 PLEKHF1 TSPYL4 ARL10 ITGA3 MIB1 MEF2A L3HYPDH MEX3B MMP2 EHBP1L1 DHX40 DHRS4L2 OPTN CDC25B NOL11 SCN8A SGPP1 PXK HOMER3 CSAG3 CSF1 MECP2 CPNE8 GBP5 ARHGAP28 PRAG1 TOR1B USP25 TMSB15A CEACAM1 SORT1 CRAT PLSCR1 LAGE3 JAG2 FJX1 APOL1 TMEM161A TUBA1B HERC6 MED28 IMPDH2 UPK3BL1 LGALS3BP EVA1A JDP2 PRADC1 IRF2 STN1 ABI3 NRARP TNFRSF10A PSMB8 LMO7 MKI67 MID1IP1 DTX3L PDE4A WHR1 RHOB RPS6KC1 CEP68 MMS19 ARHGEF17 ZNF512B WFS1 FEZ1 PTOV1 MZT2A ISG15 JOSD1 FAM124B ANKRD33B PLEK2 EFNB2 CCNK NPRL3 HES2 IFI44L IFI6 PGM2L1 AP1B1 GBP3 RPSA KLF9 BGN BRD9 KLHL13 SLC25A39 LRIG1 GFUS ST6GALNAC3 CD74 PRXL2C MPP1

Column: mmc3.xlsx-HF_group1-VS-group3_GeneDiffExp-Symbol
Caption: and 764 downregulated; miR-5692c, 1,384 DEG, 579 upregulated and 805 downregulated; Tables S4 and **S5**  Table S5. List of differentially expressed genes between control and miR-5692c treated cells
Genes (1369): KCTD10 CLEC3B KLRG1 AQP1 MT1A IRF7 KIF19 CXCL10 DUT MAF1 EDIL3 UHRF1 SOBP MCM7 MARCKSL1 CAV1 TRAF4 CTNNBL1 EEF1G MZT2A PRADC1 LOC102724594 RPS3 WASF3 EVA1C FABP5 ARL4A MYH10 IL33R NBN NDUFC2-KCTD14 RAD51D SPNS1 RPS29 TRIM25 USP15 CFAP45 CDH24 PRAG1 PHF11 H2BC5 CRACDL CENPV SERPING1 APOL2 TRIM26 CXADR KDM4B RPL10A ETV7 EEF2 GPR180 HLA-B CARD16 SPATA13 MR1 VIM CYB561A3 PPFIBP1 TMEM258 MMP11 PEMT SCNM1 SPOCD1 NLE1 FLT3LG COL3A1 SEMA4C ATP1B1 RPL4 CTSS P4HA3 IQCJ-SCHIP1 MFAP2 CPNE5 RTL8A NUDT16L1 RPL9 LIMCH1 NR2F1 ZNF74 RBM43 CEBPB SOX18 SAMHD1 ADI1 TMEM62 NYNRIN PUSL1 PSENEN MCM2 NAPRT CCND3 RTL8B ACKR1 FAM171A1 RPL7A CEBPD NFKBIZ CPEB2 COL13A1 RBM14 SNCG CH25H CLN6 PTGS2 PTPN1 TMEM123 EIF3L MRPS27 ELF1 FADS3 NR1H3 FAM89A KLF13 ADAM9 MCUB TCP11L2 GBP4 CYP2S1 TARBP2 CBR1 IFI44 LAP3 MEOX2 ZSWIM7 ARL10 LRAT DYRK1B ESYT1 SLC7A7 PLEK2 NT5C3A MTMR11 CASP4 UBE2L6 CD47 PMEPA1 PXK DDX60 SEMA3F COMTD1 UBD SPIN4 H1-0 LRRC17 RBM38 TMEM250 CCM2L CRTAP SLC25A1 OAS1 CCNK TLE2 XRN1 CGAS ZC3H12C LARP7 GABARAP GRAPL VPS51 PCDH17 GABBR2 TAX1BP3 WARS1 C1R PGF RNPEPL1 SLC25A3 VEGFC RTP4 SGTA PTK7 HOXD8 ETV1 ITPKC ALDH16A1 STYK1 COA1 SUMF1 BRIP1 CBL CYTL1 GFUS ADGRA2 CNKSR3 PCGF5 TEPSIN IQCK TAOK3 TFEC RNF215 SPATS2L ACOT7 APOBEC3G CASP8 GDPD5 LRRC2 ZC3H12A HS6ST1 ATP5MC2 STAT2 IL7 RPGR CCN2 COMMD4 GBP7 PLP2 MYCBP2 HES4 HID1 RGCC PCDHGB6 SUN2 FXYD6 ABCA3 TMEM98 IRAK3 XAF1 DACH1 PLAC8 CXCR4 LRRTM2 NDUFB2 FLRT2 PSKH1 TRIM21 TMEM256 PYCR1 APOE ABCD1 CARHSP1 GABRE RHBDD2 MBD3 CBY1 BFSP1 CD151 ERI3 APOL4 PALD1 EML2 SORT1 ADIRF NUBP2 PMVK BMF SRSF6 BCL3 FABP4 RBCK1 IGFBP1 ISYNA1 SOX4 CSGALNACT1 CTNNBIP1 RENBP HLA-C ARL17A TAPBP RNF41 CACNB3 OXLD1 MEX3B TMEM87B TSPO ZNF267 TMEM204 SOCS1 FANCE TNFSF13B MXI1 PITHD1 UROD BIRC5 CDIPT PRMT1 CCL14 NDUFS7 RAC3 PIMREG TLE1 RAB40B PROCR HSPA2 IPO4 MEGF6 DPYSL3 MDK SCARA3 FILIP1 ZDHHC24 FAAP20 KLHL13 MPV17L2 BTC AXL ANKRD46 TBCD SCHIP1 PGPEP1 FAS IRF2 CCL7 CIB1 TMEM245 VASH1 CEACAM1 PSMB10 PDE4DIP DPM3 AFMID HACL2 ZC3HAV1L MCAM TAF1C ANKRD45 MAP2 F2RL2 IL15RA SLC41A3 TRIM56 STAT1 TEX261 BMP4 EMD WDR83OS AHCY SLC22A4 CENPM REPIN1 TMEM147 ZNF438 CD9 UBE2E3 TSPAN18 RTL8C RIPK2 CYB5R3 DDX60L ENTPD1 TIMM13 TP53INP1 RPS8 RASSF9 ICAM1 RPSA KATNB1 ATP5MC1 IL7R RPP25L ITPK1 ABHD17A CMTR1 PTDSS2 ADISSP PLEKHG5 SCAND1 STK25 THEM6 CCL5 LYSMD2 C1orf198 SLC66A2 JAG2 MRC2 EXOSC5 RNASE4 GBP5 AAAS DELE1 ERAP2 YPEL3 IL6 ZBED3 PCDH10 OAS2 TNPO2 HLX GPATCH11 ABLIM1 LNPEP WBP1 BICD2 SLCO2A1 LAYN BCL2L13 TREX1 TNFSF15 CD99L2 CXCL5 WNT9A SOCS3 THEMIS2 UXS1 CASKIN1 ZNF358 PTGIS DECR2 SSBP4 SPIN1 C1QTNF6 RNF5 ARL14EPL PIGQ HGH1 SLC35G2 ANP32A MT2A FAM168B SMCHD1 PXMP2 CYP1A1 BBS1 RIN2 STMN1 SLC16A4 RCC1 C8orf82 LGALS8 OGFR MSI2 L3HYPDH SKAP1 C12orf57 ATP13A2 PARP14 CD79B GFOD2 WDR13 FAM89B TMEM160 INHBB IFI44L ART4 RAPGEF5 FOXRED2 AKT1S1 RPL3 TNFSF18 NUB1 EIF3F JADE2 TRIM5 BTBD2 ADAMTS9 CACFD1 STX11 ANKRD55 SOX17 TRNP1 HNRNPA0 ZNF682 S100A16 CPNE8 PABPC4 NUDCD1 H2AC19 ANPEP TNFRSF25 SLC25A29 CSNK1E PCLAF ASF1B GGT5 IMPDH2 CD74 DDAH2 THAP11 GJA5 MLF1 NAA38 IGF2BP3 IDO1 DGCR2 SLC12A9 HSD17B14 CFH TRAPPC2L MPST ZFTA RGS5 ARVCF AFAP1L2 PLA1A DOCK10 B2M PIM3 NAT14 LDLRAD2 SQOR RPS2 DPH1 MEX3A SCARB2 SRGN GPR161 HOXD1 BORCS6 MCM5 BRAT1 PPM1M IRF6 MMP2 GPN2 IQGAP2 DBNDD1 GNA14 DUSP23 MRPS12 TMEM64 SMIM10 SNCAIP LZTR1 PRDX2 SLC27A1 E2F1 JAK2 CYB561 ACTG1 KMO DAD1 C3 CCL8 NUDT4 NFYB TRIB1 TMEM35A TNFAIP8 HPSE NXN ARHGAP18 CD34 NT5E ZNF664 CXCL16 WDFY1 GLRX CCRL2 RNH1 RPS5 DYNLT1 MRI1 SLC25A39 ANKUB1 KCTD15 MVD BLZF1 NKAIN1 TCEA2 HSPB1 KLF4 HSPB8 CFB ZNF771 CXCL11 PPP2R3A LSM4 PMAIP1 ARPC4 NT5DC2 HELZ2 IFI30 FLT1 CALCOCO2 TUBA1B RNF144A FER1L6 B9D2 CSNK2A3 ECH1 PTOV1 LIPG RPS4X PPP2R1A SPPL2B MCL1 UNC119B EFNB2 TNFAIP3 MED16 HLA-E ULK1 RIGI IFITM1 RASSF2 ZCCHC2 RBM3 GSTM2 CCDC73 INSYN2B ZNFX1 RBM24 SP140L TK1 GOLM1 MLKL SEMA3A SNRPN KIT PEF1 CTSL CNP PLLP YPEL1 ADORA2A CCNDBP1 RHOD ITGA3 CLU WRAP53 IMPA2 UNC5B GCHFR C1S LPXN PLXNB1 MAP3K8 ARID5A MCM6 RAMP2 POLR2J2 IFI16 GIMAP5 MVK ARF5 MYO1B RMND5A RBP1 CXCL1 WDR18 UNC93B1 BTN3A2 ZNRF2 CHST1 PCBD1 MMS19 TPRA1 NOCT SLC29A4 IFI6 FAAP100 KIAA1671 SEMA3G HIVEP2 NATD1 PI4K2B GPRC5B UBB RPL15 SLC25A6 HERC6 IFI35 MACF1 TENT5A PLAAT4 COL1A2 TRAPPC6A IFIT2 ANKFY1 CORO7 DDT PLAUR E2F5 UNC119 CNPY4 LAGE3 TCF7L1 ATXN7L1 GBP3 YIF1B FAM171A2 N4BP3 RPL18A ACO1 PTK2B TOR1B TMEM140 FKBP5 SHFL BATF2 LRCH2 ARMCX1 POLD2 PPM1K ZNF205 TRIM22 IGFBP4 HGF FHL2 PLCD1 AR CFAP73 SAMD1 UNG VAT1L CIRBP DMTN SAPCD2 TUBB TTC39A NRARP CSF2 TCF3 TNFSF10 TPK1 BTN3A3 POU2F2 OPTN MYBL2 PLSCR1 AQP5 SELL ALCAM SRM SP100 GPBP1 TLDC2 TMEM154 DCXR TECR TMED5 MYD88 MBD5 TMEM44 PDZD2 FSCN1 PRUNE2 BTG1 CBX2 SNTA1 SF3B5 CD164 SIGLEC6 MMP1 RPS23 ZNF92 CLIC2 FAM107A CX3CL1 GSTM1 RTL6 CLDN23 MYCN SLC2A4RG VWCE PLD2 POLR2E LTA4H MOSPD3 STC2 CASTOR1 TSPAN15 NDUFA11 PLA2G4A FBL CCL2 RPL18 ANGPTL4 TUFM GPIHBP1 CAVIN3 STRIP2 UCP2 PAQR4 CENPT GIMAP2 STX17 TTC3 TBC1D31 GMPR HERC5 PLOD2 ANAPC11 APOL1 ANKIB1 CXXC1 COL12A1 YJU2B PCDH7 TNIP3 OAS3 A2M KRTCAP2 CIRSR JUP LTBP2 RPL13A HMGB3 SLC15A3 TM4SF18 ORAI3 SARS2 CXCL2 FNDC3A TUBB3 ISG20 TMEM222 LRRC20 TMEM106C MAPK11 DLL1 TFPI2 CNN2 PPT2 PHLDB2 RNF208 MIB2 PLEKHA4 TPD52 CPNE2 HNRNPA1 TIMM21 LMCD1 RGMB EIF2AK2 TRIM6-TRIM34 GASK1B EMC7 CRACR2B SIVA1 RHOT2 RPS21 IL1R1 NEURL3 RHBDF2 TMSB15A ANGPTL1 HIRA PATL1 DSE CDC50A GAMT CSF1 UCKL1 PEBP1 SAMD9L H2BC21 MINDY4 IQGAP3 NME3 FOSL1 KIF26A SHC2 RCBTB2 LXN NUCB2 ANKRD33B HSPBP1 MAZ TRIM65 TRIM28 FMR1 SLC30A3 RGP1 GJA4 BRCA2 IL1RAP SLC20A2 SECTM1 DIRAS3 B3GALT6 LAMP3 HLA-G CCNG2 DUSP5 TMC7 H3-3A DPCD TST ZNF580 RGS2 PLXNA3 SPSB3 GTPBP1 CD274 DMAC2 TLK2 PTX3 NAT9 EEF1A1 TIPARP ETHE1 CLDN5 AP4M1 ITM2B PRR7 CNTNAP3 INTS1 ZNF219 RPS16 TXNRD2 NAMPT ARHGAP28 PSMB9 RPUSD1 TMSB15B ADAMTS4 ARMC6 RAB3D ATP1B3 TMEM37 NME1-NME2 EFNA4 ITGA1 IPO5 ELL2 H2AC18 CHMP5 NABP1 CRIP2 DHRS9 S1PR3 HOXA4 SAMD9 H6PD ATG4B DCBLD2 LRRC1 GET1 TNFRSF10D FAM124B HDAC5 ACSL4 PARP9 IL18R1 CXCL6 MASTL TM7SF2 PCBP4 DPYD IFIT1 N4BP1 RPL10 C1D CALHM6 KIF17 H2AX MPDU1 FLNA CBR3 AKAP7 SDF2L1 SULT1C4 LY6E BTN3A1 PDGFRL HLA-F NUAK2 TDRD7 CPTP GTPBP6 PSMB8 OASL B4GALT2 OAZ3 HADH DYNC2I2 AP2A2 MOV10 STON1 INSIG1 PARP12 NRCAM PLPPR2 NCEH1 CDH11 NBL1 CFLAR SELENOW PAFAH1B3 ZNF107 PARP10 ACOX3 APOL6 BAZ1A DRAP1 CEMIP2 GDF3 CMTM3 TIPE3 IFNB1 MT1M SLC41A2 ROBO1 TRIM16 CXCL8 UBE2C CCNB1IP1 RPLP1 OBSL1 GCA BTG2 HSH2D ZNF395 CXCL3 BPHL PPFIBP2 ARPIN TEKTIP1 PTDSS1 MMP28 ST6GALNAC6 ZDHHC4 SLC19A1 SMO TIE1 DCAF12L1 RHOB GBP2 MRPL45 BAD IKBKE CSAG3 SPATC1L EPOR NRM CDCA7L ROMO1 PDGFB WHR1 SLC35E2B IRF1 OTOF NAXE CFI CPSF1 ERGIC3 GAA RPS26 BCAT2 SYTL3 EPS15 WDR6 H2BC12 RPLP0 DHRS1 C19orf25 PTRHD1 DTX3L DSP PSMA6 TP53I13 LDLR APOBEC3F COX8A TBK1 IFRD2 RSAD2 CD68 RPS6KC1 KLHDC3 RPL5 PIDD1 C11orf96 APEX1 CCL20 ARHGAP24 ADGRE5 TAP2 GPX1 ALPK3 IL33 BIRC3 FBXO6 GPAA1 PRND CARD19 NTN4 ZNRD2 BST2 NR2C2AP CASP2 GBP1 RNF114 COL8A1 USP18 CERK TRANK1 EFR3A ZNF48 RGS3 CIMAP1B GET4 SCAP LYVE1 EEF1B2 FBXW5 SPAG1 SLC25A5 ATPSCKMT SCLT1 RPL7 C4orf33 IL11RA KCNC4 CYLD CDK4 DTYMK ZSCAN2 TRIM38 HSPG2 ADAR IL18BP KREMEN1 DNAJC1 CAT CNTNAP1 CHRNA1 LCAT MRPS24 RNF213 ATF3 CA4 BTBD6 IFITM3 PPOX QTRT1 CDKN1C ARRDC1 NFKBIA RNF19B GAB1 BCL6 P2RX7 CPNE1 CLEC2B RACK1 CTXN1 ACE VKORC1 IFIT3 BCAM ABCD4 EIF3K HOMER3 NR2F2 ZFAND2B TYMP USP22 WFS1 SOD2 FAM219B ANGEL1 SLC75A1 MGMT VAT1 CEP68 VLDLR MATN2 ATP2B1 NISCH ZC3HAV1 NR2F6 NR1D1 BOK SP110 HK2 HSPB6 MEDAG AJUBA ADGRA3 NOSTRIN LYPLA2 TAP1 ENDOD1 PCDHGB5 LFNG BAG1 SERPINE1 RGL2 CUL4B SERTAD4 BCL2A1 CCNQ RGS20 CDC20 CAAP1 KCNT2 RPS3A ZFYVE26 RPL6 CMPK2 KLHL23 CADM4 CSAG1 BCL2L11 UBL7 CCDC106 ERAP1 CBX5 SLC25A28 LY75-CD302 NDUFAF8 FANCG POLR2G FAM110A ZBTB46 MEX3D ARL2BP NFE2L3 OAF MKKS RBMS3 DHRS4L2 CAPNS1 SLFN5 ARL15 VCAM1 TSPAN13 TMEM156 SNRNP25 CADM3 CC2D2B CEND1 MEX3C ARHGAP27 GRAMD2B IFIH1 STK38L CTSF MAP1A MX2 MIF TRIM14 PTPRN2 FAM43A CRAT ACSL5 DIPK1B LGMN STC1 PLAT RFLNB BATF3 TMEM134 HSDL1 AIF1L STARD4 IGFBP6 CDC42EP5 TMEM106A MME CDK10 CSF3 UPK3BL1 GRB14 SPRING1 NPRL3 ADAMTS1 RTKN AIM2 PINK1 CPXM1 CNNM3 IL4I1 SMARCA5 MYO5C SSB DEPP1 NLRC5 IFIT5 NCOA7 EFNA1 PACSIN3 GCH1 SYNGR2 CHST15 GRB10 LGALS9 CISD1 SH3KBP1 MX1 NMI CCDC34 MMP15 TLR3 PARP4 AGPAT2 CYP2J2 APOD PLCD3 PDCD1LG2 NAV3 NUDT8 TMEM161A GPR146 RNF149 IFI27 MRAP2 RALGDS PANX1 PML SERPINB1 LGALS3BP HLA-A RNASE1 RGS4 TRAF7 ERO1A NPM3 IGFBP3 TELO2 HMGCS1 ABCG2 PCMTD2 PNPT1 CDCA3 POLR1E WDR54 NCS1 SAT1 TUBA1A H1-2 CD200 TOP6BL ISG15 CDK18 MLST8 EDNRB CTBP1 APOL3 EIF2B2 FST MYZAP DHX58 USP31 NUTF2 NKX3-1 PSME2 RNF187 IRAK2 EIF4B SEMA6C PPP2R3B TRAFD1 GCAT C4orf46 AKR7A2 ANGPTL6 RFNG NICN1 IGF2 CDK2AP2 VPS28 EPSTI1 CD38 TBC1D13 TNFRSF6B TAPBPL ALKBH7 CLN3 NUDT14 ACSL3 PIK3AP1 CASP7 RICTOR PMP22 GRAP TMTC1 CASP1 OLFML3 RPS10 TYMS SLC27A4 LTBP4 EXD3 GCDH APLN
